Gene lists read by software from the paper's tables and supplementary files (Rummagene). Names were converted to human gene symbols, whatever the organism studied; row order is not kept.

Genes (283): ABHD11 ACACB ACTA2 ADAMTS15 ADCY5 ADGRF1 AGMAT AGPAT1 ALDH2 ALOX15 ALOX15B AMMECR1 AMPD3 ANKDD1A ANKRD35 ANKRD6 ANXA1 APBB1 ARHGEF25 ARHGEF26 ARSH ASB2 ATP11A ATP1A2 AVPI1 B3GNT8 BAIAP2 BDNF CA8 CACNA1D CAMK2G CAMKK2 CAND2 CAV2 CAVIN1 CAVIN2 CBLL1 CBX7 CC2D2A CCDC138 CCDC141 CCDC69 CD24 CDC42EP3 CDC42SE1 CDC42SE2 CDH7 CERS4 CHRM3 CLIC6 CNTNAP3 COL2A1 CSGALNACT1 CTF1 CX3CL1 CYB5R2 DACT2 DENND2A DENND2B DLX6 DNAJB4 DOK4 DPY19L3 DTNB EEF2K EFEMP2 EFNB1 EFNB2 EHHADH EML6 ENC1 ENDOD1 ENO2 EPHA2 EPHB4 EPN2 ERG ETNK2 FABP5 FAM124A FBXO17 FECH FERMT2 FLNC FNIP2 FRK FZD7 FZD8 GAMT GDA GFOD2 GGT7 GHR GNAO1 GNAZ GNG13 GNMT GOLPH3 GPRASP1 GPRC5D GSTM4 GUCY1A1 GUCY1B1 GULP1 HDAC1 HES1 HEY2 HLA-DMB HM13 HPN HPSE2 HS3ST1 HSD17B4 HSPB1 HSPB8 ICA1 ICE2 INPP4B ITGA7 ITM2C ITPR3 JPH2 KCNB1 KCNH2 KCNIP3 KCNJ6 KCNK3 KCNMB1 KCNN4 KCNQ4 KCNS3 KCTD14 KHDRBS3 KIAA1549 KIAA1614 KLF15 KLHDC8B L3MBTL4 LAMC2 LMO4 LMOD1 LPIN1 LRRC7 LURAP1 MACROH2A2 MAD1L1 MAP2 MAP7 MAPK4 MAPK6 MEIS2 MESP1 MESP2 MFSD12 MIPEP MON1B MOV10L1 MPP2 MRGPRF MYEF2 MYH15 MYL9 MYO6 MYOCD NBL1 NCALD NFE2L3 NHS NKAIN1 NRG2 NT5C NUDT3 OGDHL OTX1 P3H3 PARG PARM1 PAX1 PC PCDHB10 PCDHB9 PDE3B PDE8B PGM5 PHF19 PHLDB2 PLA2G7 PLCD3 PLEKHG5 PLK2 PLPP7 PNKD PRDM11 PRDM6 PTH1R PTPRM PYCR3 RAB11A RAMP1 RBM38 RBPMS REEP2 RGS3 RHOU RIMBP2 RIMKLA RIMS3 RTL5 S100A16 SAMD13 SAR1B SCUBE3 SCYL3 SELENOP SH3RF1 SHF SIGMAR1 SLC12A4 SLC13A3 SLC22A15 SLC25A33 SLC26A3 SLC27A6 SLC41A1 SLC51A SLC60A1 SMOC2 SMS SMTN SNRNP40 SORL1 SOX15 SP8 SPIN4 SRF ST6GALNAC4 STK17B STOM STOX2 STRADB TAFA5 TARS1 TBX2 TCF7L1 TDG TDRD1 TFF3 TGFBR3 TINAGL1 TMC1 TMEM123 TMEM150C TMEM200B TMEM35A TMEM86A TNFAIP8 TPRN TRIP6 TRPM4 TTC23 TTC39C TTC7B TUBB2A TWIST2 UBE2QL1 UNC5A VEGFC VSTM5 WFDC1 WFS1 ZNF18 ZNF439 ZNF486 ZNF516 ZNF571 ZNF614 ZNF615 ZNF616 ZNF652 ZNF678 ZNF750 ZNF845 ZP1
Column: 41467_2018_7270_MOESM6_ESM.xlsx-Sheet1-Unnamed_1
Caption: each of the three clusters in Porto data (in total 285 genes, Supplementary Data **3**)  Supplementary Data 3

Paper: PMC6249266
